Paper: PMC9550218
Source: Rummagene, which extracts columns of genes from supplementary tables. Genes are given as human symbols even where the study used another organism, and not in the table's order.

Column: main.nxml--Chr
Caption: was the preferential target for integration accounting for 21% IS (Figures 4C and S4G; **Table 1**)  Most frequent genes targeted by AAV and IDLV integration19LINC00486LAMC3PGKCD40LGSLC4A2ERC2MOB3BISG20PANK2LRR111SCG2PPFIA2TIMM229PPP1R12CPGK1DISP3OR4C46LINC00972SYN3ZDHHC8
Genes (17): ISG20 TIMM22 OR4C46 LAMC3 SYN3 ZDHHC8 PPP1R12C SCG2 CD40LG ERC2 DISP3 PANK2 PPFIA2 MOB3B SLC4A2 LRR1 PGK1

Column: mmc2.xlsx-AAV_AAVS1_CB-Unnamed_2
Caption: Data Table S1. AAV and IDLV IS retrieved by unbiased genome-wide analyses, related to Figures 4 and 5
Genes (73): PRDM14 PPP1R12C AGBL4 TRIO EXOC6B PANK2 NGFR DISP3 SOX17 SLIT3 KSR1 SLC4A2 SYNPO2 NELL1 LRIG3 B2M TRIML1 MUC19 HIPK2 PRICKLE2 CIMAP1A COL4A5 DOK5 LAMC3 ING3 ISG20 PRKG1 PID1 TRAPPC9 TBC1D22A RORA PLXNA2 NEGR1 LHFPL4 TUBGCP3 TDRD15 ERC2 CBLN4 FAM53B RNF150 MNAT1 GRB10 CPNE4 OR52N2 MOB3B PRLHR SLC35E1 COPB2 ICOS AGRP ANKRD28 DST CACNG5 PGK1 CEP290 CRBN BCL11A PROSER2 HTR6 GCNT2 PRKAR1B HINT1 LRR1 GAL3ST4 TCF7L2 CD40LG ASAP2 KLF4 MTMR8 OPCML ZC4H2 GRM8 MTAP

Column: mmc2.xlsx-IDLV_AAVS1-Unnamed_2
Caption: Data Table S1. AAV and IDLV IS retrieved by unbiased genome-wide analyses, related to Figures 4 and 5
Genes (28): FAM135B MICU1 SYN3 CD40LG RNF150 STK10 TMEM178B ZDHHC8 PPP1R12C BCL11A ERAS NAF1 WLS H1-1 RAG1 SEMA6B PGK1 CIMAP1A LAMA2 KLF5 SORCS2 OR4C46 BRINP3 LAMC3 PREX1 DISP3 BTBD16 KCNH5

Column: mmc2.xlsx-AAV_RAG1-Unnamed_2
Caption: Data Table S1. AAV and IDLV IS retrieved by unbiased genome-wide analyses, related to Figures 4 and 5
Genes (10): NRXN3 SHROOM3 KCNIP4 PPFIA2 RAG1 GRM5 PRDM8 SCG2 TIMM22 XKR9

Column: mmc2.xlsx-AAV_AAVS1_mPB-Unnamed_2
Caption: Data Table S1. AAV and IDLV IS retrieved by unbiased genome-wide analyses, related to Figures 4 and 5
Genes (5): PGK1 PPP1R12C BCL11A OR5K1 CXCR4
